Paper: PMC11184409
Gene lists read by software from the paper's tables and supplementary files (Rummagene). Names were converted to human gene symbols, whatever the organism studied; row order is not kept.

Column: v319.xml-Table_1-Gene_Name
Genes (10): ALMS1, KCNQ1, LMNA, MICOS13, MYBPC3, PDK4, PLN, RBM20, STRN, TTN
